Source: Rummagene, which extracts columns of genes from supplementary tables. Genes are given as human symbols even where the study used another organism, and not in the table's order.

Genes (16): APC ARID1A BCL9L BMPR2 FAT1 FBXW7 GNAS KMT2B KMT2D PCDH10 PIK3CA RNF43 RYR1 SOX9 SYNE1 TP53
Column: v1.xml-Table_3-Unnamed_0

Paper: PMC10168026
